Paper: PMC6538141
Source: Rummagene, which extracts columns of genes from supplementary tables. Genes are given as human symbols even where the study used another organism, and not in the table's order.

Column: pone.0216934.s009.xlsx-S1_File-Unnamed_1; pone.0216934.s009.xlsx-S1_File-Unnamed_20
Caption: **S1 File**  Heat map illustrating the osteomimicry genes containing copy number alterations by subject ID from radium-223 study (red-gain, blue-loss and while-copy neutral).(XLSX)  Click here for additional data file
Genes (6): SPARC SPP1 CDH11 ALPL BGLAP TNFSF11
